Paper: PMC11522814
Source: Rummagene, which extracts columns of genes from supplementary tables. Genes are given as human symbols even where the study used another organism, and not in the table's order.

Column: EFS2-22-e9054-s001.pdf-100-D2
Genes (5): ACKR2 CD1A CD1D DIO2 MAB21L3
